Gene lists read by software from the paper's tables and supplementary files (Rummagene). Names were converted to human gene symbols, whatever the organism studied; row order is not kept.

Genes (27): APLN CD36 CHCHD5 CHD5 CLDN5 CXCR4 DKK2 EDN1 EDNRB FCN3 FLT1 GATA2 GJA4 GJA5 GPIHBP1 HEY1 IL7R KDR MECOM PECAM1 PTPRB S100A4 SERPINE2 SOSTDC1 SOX17 TEK VWF
Column: pone.0312535.s007.xlsx-S7_table-S7_Table_FPKM_Data_for_CEC; pone.0312535.s007.xlsx-S7_table-Unnamed_1

Paper: PMC11516004
